Paper: PMC10163765 (part 1 of 5)
Source: Rummagene, which extracts columns of genes from supplementary tables. Genes are given as human symbols even where the study used another organism, and not in the table's order.

Column: 12864_2023_9334_MOESM7_ESM.xlsx-sheet_1-Unnamed_1
Caption: 7 is a retina specific component of the chromatin modifier complex PRC1 [43] (Table **S6**)  Additional file 7 Table S6. Expression of genes involved in chromatin remodelling
Genes (142): SAP30L, ING1, SMARCE1, SIN3B, CEP250, TNP2, BAZ2B, TSPYL2, CCAR1, NCOR1, TRIP13, AK6, GCFC2, NAP1L4, SCMH1, PHC2, TSPY1, TRIM24, CBX8, ANP32B, BACC1, PBRM1, HMGN3, HMGN2, UTY, ATXN3L, KDM6B, PHF12, SUZ12, PHF1, PHC3, SUPT20HL1, SMARCC2, BRD7, HMGN1, URI1, NAP1L3, STAG2, SIN3A, NAP1L5, SFMBT1, TSPY3, SMARCD3, SAP30, L3MBTL4, PHF19, NCAPD2, MORF4L1, SAMD13, MTF2, AATF, NAP1L1, SCML1, BRD9, ATAD2, CCAR2, CEP135, SAMD1, WDHD1, MYBBP1A, EMC10, SYCP2L, KDM6A, MSL3, SMARCD2, ATXN3, ING4, L3MBTL3, PDS5B, ING3, TSGA10, SYCP2, TSPYL6, TSPYL5, ASF1B, NFRKB, SMARCD1, SPTY2D1, TSPY8, MDM4, ANP32A, PHC1, TRIM66, NIPBL, SMARCC1, DEK, SET, SUPT20HL2, NCAPD3, ZZZ3, TRIM33, ING2, NCOR2, ASF1A, CROCC2, ANP32E, TSPYL4, NAP1L2, ZNHIT1, TSPY2, RBL2, SETSIP, MYSM1, EED, HMGN4, HIRA, EPC2, L3MBTL1, SAMD11, STAG3, ATAD2B, CHAF1B, PAXBP1, CROCC, EPC1, SCML4, TSPYL1, STAG1, MORF4L2, ING5, SUPT16H, RBL1, CHAF1A, TSPY4, SAMD7, CCDC61, MPND, SAP18, SUPT20H, MBTD1, PWP1, SCML2, NCOA6, L3MBTL2, TSPY10, SFMBT2, DMAP1, PDS5A, MDM2, RB1, BAZ2A, TSPY9

Column: 12864_2023_9334_MOESM6_ESM.xlsx-ZW_bias-Unnamed_1
Caption: embryonic stages; 17 with a female bias and 78 with a male bias (Table **S5**)  Additional file 6 Table S5. Dimorphic expressed genes throughout all three examined embryonic stages
Genes (13): FOXL2, GDAP1L1, RAP1GDS1, RFTN1, EYA2, ARHGAP42, CYP19A1, ALX1, KCNK12, GRID1, CDA, CYP11A1, LDLRAD4

Column: 12864_2023_9334_MOESM6_ESM.xlsx-ZZ_bias-Unnamed_1
Caption: embryonic stages; 17 with a female bias and 78 with a male bias (Table **S5**)  Additional file 6 Table S5. Dimorphic expressed genes throughout all three examined embryonic stages
Genes (52): SLC16A7, CNTN2, PSTPIP2, FRZB, AGPAT5, VEPH1, F3, GCNT7, TENT5A, PDLIM3, TIAM2, C8B, RHCG, GPC1, DCLK1, OPLAH, DMRT1, PLS1, CDO1, LMF1, HSD17B3, MAP3K21, STK17B, FRMD3, SLC44A3, PLP1, NKX3-1, FMOD, HK1, TRABD2A, SH3BP4, PIK3R6, MICAL2, TBC1D2, FRMD6, PLCB1, GAS2L3, ALDH1A3, CNTN1, SLC16A12, LPAR3, SH3KBP1, RFTN2, LRRC31, SHANK3, ITM2C, EMP3, INSYN2A, MET, ESR1, CNMD, LGALS12

Column: 12864_2023_9334_MOESM8_ESM.xlsx-7_black_network-Unnamed_4
Caption: we performed a weighted correlation network analysis that yielded 25 modules (Figure S6A, Table **S7**)  Additional file 8: Table S7. Modules of genes resulting from a weighted correlation network analysis
Genes (429): CCDC69, SH3BP4, FZD10, CERT1, SPATA13, RAB31, LRRN1, PIK3R6, PPM1J, MYO18A, ABAT, PDGFA, DNAJC13, GALNT18, GLIPR2, GCNT7, SUSD3, PEAK1, CDH9, CBX8, PXMP4, RPS6KL1, COLGALT2, STK17B, FAP, MICAL2, ALDOB, GLRB, SH3KBP1, SNCG, MET, EPB41L2, C2CD4D, PLCB1, SORBS2, UBAP2, INSYN1, CHST9, FRZB, LAMA4, EPN3, LSP1, GNMT, DNLZ, MEF2C, DOCK10, MEIS1, CTNNB1, ITPR1, CLINT1, MICAL1, PMM1, PAFAH1B3, FAM184A, GAS6, PKP4, PPP1R3B, SMOC2, SLAIN1, HSD17B7, LPAR3, TRABD2A, TBC1D8, TRAPPC3L, DCLRE1C, RAB11FIP4, KRT18, CDC42EP4, MYLK, STK38L, ESR1, PAQR8, GALNT13, EVI5, PRKCB, TENT5A, ADGRG1, SEPTIN12, LYPD6B, IQGAP1, PCYT2, RHOBTB2, ARHGAP24, SLC27A6, SNX30, PTPN20, SH3TC2, ZDHHC12, ZNF385D, OPHN1, SDSL, SORL1, GALNT3, C11orf52, ADAMTS2, UPB1, RPP25, THBS3, ITM2C, CHST2, LARGE2, CLU, SIPA1L3, MDFI, MAP7, ARAP2, WDR35, EPB41L5, TLE4, UCP2, UBE2E1, ARHGAP32, HSD3B7, DUSP7, STARD5, CARHSP1, ATP1B3, PLXNB3, HSPA12A, PALM, LYN, LGALS12, DLGAP1, NR2F1, MIGA1, SLC30A2, SRA1, TNRC6A, FRY, PRKAA2, SLC16A12, ARRDC1, C1QTNF8, SVEP1, SLC27A4, EMP3, EVA1B, DYRK3, CERK, PANX2, HSD17B12, ANKRD28, LRRK1, LMO1, CNMD, KYAT3, PLPPR5, RASL12, NEFM, RAP1GDS1, RBM38, GABRE, TNFRSF6B, PTPRZ1, PTPRE, PER1, ADAMTS16, MVD, PTCH1, SDC3, DNM1, AFAP1L2, EYA2, SEMA3G, DCLK1, NR1H3, USP6NL, IGDCC4, RHCG, ABCF3, MAP3K3, AFAP1, PTGR3, MPP2, AGPAT5, TMEM117, BCKDHB, TBC1D16, RTN2, SCD, ALS2CL, DLK2, CUX2, KCNH2, CBX4, RUSC2, GK5, SLC44A3, MTMR1, INSYN2A, GNA15, CNTN1, VAT1, SHANK3, PRSS35, SEC14L1, PDE9A, NIPA1, STX7, DMRT1, ZNF385C, DOCK5, NACC2, LRRC38, PALMD, ZDHHC7, FCHSD1, DES, TSSC4, DPYSL2, CEP126, GATA5, PHF21B, HAPLN1, OPLAH, CACNA1E, TIAM2, SFN, TCF7, AP1M2, FDXR, CCDC40, ANXA7, DACT3, TACR3, MEGF9, RPRM, MPPED2, PLCXD1, CSAD, OTOGL, GLDN, GDAP1L1, EPS8L2, TSPAN5, MEGF10, FRMD3, EYA3, ERCC6L2, SEPTIN6, RNF217, TPST2, GNAL, MAOA, C17orf75, ENDOG, GAS2L3, KANK1, LRP4, AASS, TOX2, TANC1, PAK5, COL8A1, CADPS2, CNTN2, LMF1, PISD, LRRC3B, GPRIN3, MATN2, GSDME, KIF13A, KCNN2, MPPE1, JAG1, ADCY5, KCNK5, ARNT2, VEPH1, SOX13, DEPDC7, PTPN14, FGFRL1, PDLIM3, GREB1, NKX3-1, IL22RA1, TGIF1, RAB11FIP3, FAT1, UBE2E2, FMOD, ERBB3, PLEKHH1, COTL1, SGK3, PIK3C3, UNC5B, SHISA8, NPC1L1, CCDC170, NTS, GPATCH8, EPB41L4A, POPDC1, PAQR6, SORBS1, CP, CADM1, UBIAD1, PLCL1, HK1, MGAT3, IGSF11, CDKN1C, GPC1, GRID1, PSTPIP2, ATP6V1D, SYDE2, MAF, CALB2, KLHL25, GDF6, GNPDA1, PLP1, MYOM3, FHOD3, ATXN2, NRCAM, ALDH1A3, TBC1D2, ANKDD1B, ARID5B, LRRC4C, MAPK12, CBX5, HDAC3, PWWP2B, JUP, HHIPL1, IGF2BP3, SEZ6L2, USH1C, OLFM3, MCM10, CFAP69, SLC13A4, LOXL3, SH3BGRL, CC2D1B, DNAAF5, C8B, FAR1, AMH, IRF7, MYH7, GALC, NBEA, CREB3L2, PAPSS1, FGFR3, KANSL1L, ARL4C, SLC5A11, FBLIM1, CHN1, CRAT, SLC35F4, ASAP1, DBNDD2, DNASE1L1, GRIK1, NOTCH1, CIMIP7, NT5C3B, TRPM3, PPL, CILP, RTN4RL2, TRAFD1, CYRIB, LRRC31, AMOTL2, FLI1, HDAC7, FAAH2, UBR2, BICDL1, GATA6, TIPARP, GPR162, HCFC2, ZSWIM2, MAPK8IP1, POLG, LMO4, BASP1, SLC16A7, PLS1, WNT6, CTNNAL1, NRTN, TENM3, F3, NEFL, CORO2A, SNED1, TBX3, SLC44A5, TIPE3, LIMA1, ARHGDIB, TAOK3, PIK3IP1, CYP26B1, LRRC8B, ARHGAP42, MYO10, SLC5A10, PELI1, PPARD, FBLN7, EBF2, NDE1, MAP3K21, RERE, SUCLG2, TM4SF18, ZRANB3, DFFA, CA4, PLEKHA5, GARNL3, FAM167B, PATL1, SRXN1, SFRP2

Column: 12864_2023_9334_MOESM8_ESM.xlsx-7_black_network-Unnamed_5
Genes (428): TIPE3, SLC44A3, CHST2, NPC1L1, LRRC3B, FGFR3, COL8A1, PRSS35, TMEM117, WDR35, LRRC8B, MATN2, UBR2, FRZB, SGK3, ADAMTS16, FAP, PTGR3, GLDN, GK5, TACR3, SFN, CNTN2, IRF7, KCNN2, SLC35F4, INSYN2A, ASAP1, KRT18, MIGA1, FAAH2, SOX13, PMM1, MAPK8IP1, FHOD3, CLU, MAF, CCDC40, SLC5A11, SH3KBP1, GALNT13, ARAP2, OPHN1, NOTCH1, UPB1, FMOD, F3, RTN4RL2, CBX8, CC2D1B, OTOGL, GALC, SEZ6L2, SH3TC2, SLC5A10, SLC16A7, HSD17B12, GLIPR2, LRRK1, NT5C3B, FAM167B, TRAPPC3L, TSPAN5, HDAC3, ANXA7, FZD10, PTPRZ1, TIAM2, RNF217, DOCK10, MEIS1, CNTN1, NBEA, FRY, SLC27A6, ARNT2, CDC42EP4, PATL1, ZDHHC12, EPB41L5, GLRB, PKP4, ADGRG1, PEAK1, MEF2C, MPP2, TENM3, CSAD, PLEKHA5, GSDME, PANX2, ARHGAP42, CARHSP1, CERT1, BICDL1, EPB41L2, ITPR1, SORL1, OLFM3, DMRT1, RASL12, MICAL1, IL22RA1, ENDOG, C17orf75, TBC1D8, MYLK, ARL4C, ADCY5, CILP, TNFRSF6B, ZDHHC7, ATP6V1D, CEP126, MEGF9, LYN, CHST9, HHIPL1, WNT6, CHN1, RHOBTB2, SUSD3, PWWP2B, SEPTIN6, SVEP1, TGIF1, ADAMTS2, CIMIP7, PER1, ARHGAP24, UBE2E1, NEFM, MAP3K21, DUSP7, PAPSS1, SIPA1L3, GPRIN3, NR2F1, IGDCC4, ITM2C, RPP25, HSD17B7, ALDH1A3, NKX3-1, PTPN14, MPPED2, EVA1B, KCNH2, MGAT3, GPR21, SUCLG2, GATA6, DNAJC13, DNLZ, ARHGDIB, ARHGAP32, NRTN, RERE, CADM1, GATA5, CCDC170, PALM, BCKDHB, CBX5, TCF7, C2CD4D, PISD, SNX30, PCYT2, PLCB1, FAR1, CNMD, TBX3, UBE2E2, JAG1, TRABD2A, TBC1D16, AGPAT5, DFFA, FCHSD1, ABAT, FRMD3, GAS6, NDE1, C1QTNF8, CTNNAL1, PXMP4, PIK3IP1, ABCF3, DLK2, PIK3C3, SRA1, LRRC4C, PLEKHH1, C8B, PDE9A, LRP4, STK38L, PPP1R3B, PTCH1, EYA2, LSP1, MEGF10, LAMA4, NR1H3, RHCG, USH1C, NACC2, CDH9, CORO2A, UBIAD1, RTN2, AFAP1L2, IGF2BP3, HDAC7, EMP3, LPAR3, PPL, ZSWIM2, DNASE1L1, FLI1, SDC3, STX7, GARNL3, ALDOB, ANKDD1B, FBLN7, EVI5, PDLIM3, GDF6, NEFL, INSYN1, GRIK1, VAT1, DYRK3, DES, LYPD6B, PLP1, TRPM3, PDGFA, LRRC38, ZNF385D, TIPARP, GNMT, CFAP69, GPATCH8, MAOA, RAB31, PSTPIP2, ANKRD28, PTPN20, CLINT1, DACT3, UNC5B, PTPRE, PAFAH1B3, SYDE2, PIK3R6, DBNDD2, SLC27A4, MYO10, PHF21B, KLHL25, RPRM, SORBS2, CRAT, EPS8L2, DEPDC7, DNAAF5, MCM10, TANC1, USP6NL, PAQR6, GDAP1L1, LARGE2, MTMR1, PELI1, DLGAP1, PLCL1, GALNT3, RAB11FIP3, RAB11FIP4, MPPE1, COLGALT2, FAM184A, CBX4, CYRIB, SCD, MYOM3, AASS, CP, TM4SF18, KCNK5, CTNNB1, ERBB3, GREB1, NRCAM, FOXL2, ZNF385C, GNAL, ATP1B3, SNED1, ARID5B, SH3BGRL, IQGAP1, GAS2L3, GNPDA1, CDKN1C, SEMA3G, RAP1GDS1, CALB2, SFRP2, NTS, EBF2, TPST2, GNA15, THBS3, CREB3L2, SRXN1, TRAFD1, ESR1, TSSC4, TAOK3, RUSC2, STARD5, ALS2CL, SORBS1, KYAT3, STK17B, PLXNB3, AP1M2, ARRDC1, HCFC2, ZRANB3, FGFRL1, MAP7, MAPK12, SLC16A12, GCNT7, MAP3K3, TNRC6A, PRKAA2, RPS6KL1, KANSL1L, PPARD, MVD, AMOTL2, DCLRE1C, FBLIM1, IGSF11, FAT1, PPM1J, DPYSL2, SLAIN1, DCLK1, COTL1, CA4, EPN3, AFAP1, POLG, GPC1, MET, LRRN1, C11orf52, EPB41L4A, SPATA13, ATXN2, SNCG, HSPA12A, HAPLN1, GPR162, TBC1D2, PLS1, CADPS2, SMOC2, ERCC6L2, CACNA1E, HSD3B7, LRRC31, NIPA1, UCP2, RBM38, LMO1, FDXR, HK1, MDFI, PLCXD1, LOXL3, BASP1, LMO4, SH3BP4, PAQR8, EYA3, MICAL2, GALNT18, AMH, MYO18A, LGALS12, OPLAH, SHANK3, SEPTIN12, TENT5A, LIMA1, KIF13A, PAK5, JUP, CERK, PLPPR5, GRID1, KANK1, SHISA8, PALMD, CCDC69, VEPH1, UBAP2, SLC13A4, DOCK5, CYP26B1, MYH7, SLC44A5, TLE4, LMF1, PRKCB, SDSL, GABRE, CUX2, SLC30A2, SEC14L1

Column: 12864_2023_9334_MOESM8_ESM.xlsx-8_pink_network-Unnamed_4
Genes (332): DIPK2A, PALLD, AHDC1, MYH9, EFEMP1, HAPLN3, HUNK, NDST3, TRIB1, GADD45B, STAT6, C1orf53, ERMN, DENND2B, COX6A2, PLPPR1, NECAB3, PHGDH, DNAJB5, UBE2QL1, MTUS2, CDC42EP3, LYST, GYPC, EFNB2, PDE7B, ARX, PDLIM4, MAP3K11, C10orf90, PCDH7, GLIS1, WDR86, DHRS3, HOXB4, MAPK8IP2, NGB, ZNF532, MINDY4, SLC7A11, WIZ, IGFBP3, TCERG1L, SEMA3F, FXR2, MORN2, TNNI3, RASGRF1, HGD, ADORA2B, THSD4, ALCAM, TFCP2, MAP3K20, SEMA3D, TNS3, PXDC1, SSBP3, RGMA, PLCH2, PTX3, SOX5, HOXB9, MAGI2, NEIL3, EPHA1, NTNG1, LRRN4, TMC3, MPZL3, FGF9, GRTP1, MDK, ZNF750, CFAP45, ST3GAL2, TMEM108, NLGN2, LRFN2, IDNK, FGF12, PLK3, HSPB7, SEMA4D, ABCB7, ATPAF1, ANKRD50, TMLHE, HOXA3, PDE8A, PRKCA, BNC1, ADAMTS1, USP13, RAB3D, HSD17B3, STYX, AIFM2, JPH2, SALL1, STT3B, PAK4, SHISA4, VIL1, GADD45G, VCAN, SEMA3E, CSRNP1, RAP1GAP, PLCL2, IFITM10, TUB, JCAD, BTBD19, FOXC1, LAMA5, ASB9, MAPKAPK2, DRD1, SNRK, FBXL14, MIMS2, GJA1, STRA6, FGD4, ZBTB46, SLC25A12, CNTN5, RFTN1, FAM163B, B3GALT4, LDB1, SEMA4A, NT5C3A, ANGPTL4, FAM110C, IGF2BP2, SYN2, ACSL4, ALX1, PPM1E, GABRA6, BMPER, CTIF, RGCC, NCS1, METRNL, CTDSP1, ADRA2C, MEIS2, ACSS3, TTF2, HABP4, NSG1, HOXA1, RFTN2, TSPAN14, HOXC9, PLA2G4F, CYGB, SLITRK3, SYBU, MB21D2, SLC25A53, GFPT2, PLEKHJ1, SYTL5, LMCD1, MBOAT7, KIRREL3, KCNK12, HIF1AN, PCDH8, USP46, GSR, EMX2, SH3GL2, ADI1, CHEK2, GRIK4, GPD1, CGNL1, ARHGAP28, SOX4, CBFA2T2, ACLY, RDH10, IRF2BPL, HS3ST5, MOSMO, HPCAL1, TJP1, MCM9, KDR, PPFIA2, NYAP1, ZBTB25, INF2, SELENOF, PARP8, SFRP5, NGEF, CDH13, STXBP4, OLFM1, PDLIM5, BRD3, RALY, ZYX, FLRT3, S100A1, CLEC11A, CYBA, PPP3CA, GNG4, GAS1, SEPTIN10, GNG13, DSG2, HOXA5, SLC25A4, CALM1, SULT1B1, CMIP, EFNA5, TMEM235, PDZRN3, VSTM2L, ALDH1A2, CRACDL, KDF1, DTNBP1, EVA1C, NPAS3, CNGB1, STK26, TPD52, FAM107B, GPR157, SLC2A1, GSN, DIXDC1, RBFOX3, SERTAD4, FAT3, RBPMS, BCL3, TMEM200C, FBXO7, EDA, TGM2, TP53I11, BZW2, GAL3ST4, TCF24, SH3RF2, FLNA, MLIP, PIDD1, LRFN5, SEMA3A, VILL, KCNG3, CASS4, MAP2K3, PLCG2, SOWAHC, PAK3, PTGER1, RBP5, ARHGAP9, APCDD1L, HSPB1, MEDAG, ARFRP1, FASTKD1, SAMD10, SEPTIN7, MAP3K12, NRG1, TSHZ3, FRMD4B, CCDC148, UGCG, KCTD1, SIPA1L2, CEP57L1, CCNJ, FZD7, CFTR, KRT8, RAB38, POSTN, ADRA2A, SNAP25, PRICKLE2, RCOR2, OSR1, HYCC1, CCDC71, FHDC1, ARHGAP27, PKP3, TBX1, F11R, COX10, MYL6B, PITPNM1, NEDD9, PLCE1, CPE, KIFC3, LHX9, SKIDA1, ELFN2, TSTD1, TMEM63C, KIRREL2, CALB1, EPHA2, FARP1, VPS50, ZC4H2, NFIL3, MYRF, GRID2, CBARP, ABLIM3, PPFIA3, DHH, CDH6, MAGI1

Column: 12864_2023_9334_MOESM8_ESM.xlsx-8_pink_network-Unnamed_5
Genes (333): SH3RF2, SHISA4, RALY, PAK3, SEMA4A, JPH2, OSR1, CRACDL, CGNL1, CTIF, SNCB, EVA1C, CNTN5, SNRK, RAP1GAP, HABP4, SEMA3A, GNG4, MPZL3, BZW2, CNGB1, STAT6, FOXC1, SEMA3F, TP53I11, MLIP, PRKCA, MEDAG, GLIS1, PHGDH, CDH6, HYCC1, GRTP1, CCDC148, CASS4, C1orf53, NDST3, RGMA, MYL6B, TNNI3, LRFN5, HPCAL1, MAGI2, GFPT2, ADAMTS1, LDB1, F11R, GSN, CALM1, SEMA3D, PDE8A, MINDY4, FBXO7, ANKRD50, HOXA3, GSR, HSPB1, ACSL4, HSD17B3, GRIK4, ADI1, BCL3, SYN2, KDF1, FAT3, MAGI1, ERMN, HS3ST5, PITPNM1, VPS50, PRICKLE2, KIRREL3, PLCH2, LAMA5, HGD, PALLD, GRID2, CFAP45, TCERG1L, MDK, USP13, GYPC, GPD1, PKP3, C10orf90, SOX4, GABRA6, RFTN2, SULT1B1, RAB3D, TUB, ALCAM, TNS3, SFRP5, PLCE1, PLPPR1, SLC25A53, ARHGAP27, RDH10, EFEMP1, GAS1, EFNB2, PLXNA3, TPD52, TMC3, SLC25A4, FLNA, LYST, ADRA2A, HOXA5, HIF1AN, PDLIM4, AHDC1, TMEM200C, GNG13, NPAS3, PXDC1, IDNK, SOWAHC, KCNG3, TGM2, ZBTB25, PDE7B, ADORA2B, PLEKHJ1, EFNA5, RGCC, FARP1, GAL3ST4, PLCL2, PLA2G4F, ATPAF1, SOX5, INF2, METRNL, HOXC9, NTNG1, BNC1, DIPK2A, GPR157, STT3B, CEP57L1, CBFA2T2, USP46, ARX, IFITM10, TSHZ3, RBPMS, VIL1, SIPA1L2, PPP3CA, PPM1E, TTF2, LHX9, FZD7, B3GALT4, DHRS3, MAPKAPK2, CALB1, SEMA4D, MBOAT7, DRD1, GJA1, SEPTIN10, KIRREL2, HOXB4, TFCP2, PCDH7, DSG2, MAP3K20, PTGER1, PDZRN3, UGCG, FAM110C, MORN2, CTDSP1, FGF9, EDA, UBE2QL1, KIFC3, CFTR, RBP5, CHEK2, PPFIA3, ALDH1A2, STXBP4, SLC25A12, MAP3K12, MTUS2, PDLIM5, BTBD19, ADRA2C, RCOR2, PAK4, SELENOF, KLHL4, ABLIM3, ARFRP1, MOSMO, CYGB, WIZ, ACSS3, ST3GAL2, LUZP2, ABCB7, SKIDA1, ZNF532, SNAP25, THSD4, MEIS2, ARHGAP28, SLC7A11, OLFM1, CCDC71, RAB38, MAP2K3, ARHGAP9, MYH9, NEDD9, JCAD, SALL1, FRMD4B, FAM163B, CBARP, PIK3CB, S100A1, FGD4, DIXDC1, ELFN2, PLK3, NT5C3A, ZC4H2, FAM107B, NRG1, NGEF, MB21D2, HAPLN3, FHDC1, IGF2BP2, KDR, KRT8, AIFM2, KCNK12, VCAN, ALX1, COX10, TCF24, CDH13, HSPB7, APCDD1L, RFTN1, SYBU, TSTD1, NECAB3, TBX1, COX6A2, LRRN4, ANGPTL4, SH3GL2, EMX2, CPE, HOXB9, CMIP, ACLY, NFIL3, GADD45B, STK26, KCTD1, HUNK, TJP1, HOXA1, FLRT3, STYX, DNAJB5, SEMA3E, SSBP3, CLEC11A, FN3K, IGFBP3, FXR2, PARP8, SAMD10, VSTM2L, PCDH8, MCM9, LRFN2, FASTKD1, MIMS2, VILL, DENND2B, TRIB1, DHH, ZNF750, NLGN2, EPHA1, RASGRF1, BMPER, TMEM108, BRD3, SERTAD4, MAP3K11, RBFOX3, TMEM235, STRA6, NSG1, FGF12, ZBTB46, NCS1, NGB, POSTN, NYAP1, PIDD1, CCNJ, IRF2BPL, CYBA, TSPAN14, SLITRK3, PLCG2, SLC2A1, DTNBP1, GADD45G, MYRF, CDC42EP3, TMLHE, CSRNP1, WDR86, ZYX, FBXL14, PTX3, EPHA2, PPFIA2, DENND1A, ASB9

Column: 12864_2023_9334_MOESM8_ESM.xlsx-14_cyan_network-Unnamed_4
Genes (127): SNAI3, NAV2, FKBP1B, CDA, ELAPOR2, TNS4, IRX5, OSGIN1, PARVB, SLC45A2, GPR137B, NCAM2, LIPG, MPP1, CYP24A1, TGFB2, CD74, EPB41L4B, ANXA10, APCDD1, EFNA4, PGR, MISP3, MLXIPL, BRINP3, SLC43A2, SLITRK6, INAVA, FAM222A, SH3YL1, TLL1, GREM2, CXCR4, CORO2B, F2RL1, STARD8, PRELP, FSHR, VCPIP1, ERG, HES4, TRPC4, CA12, MYLK3, DUOX2, KLHL29, TRIM50, CHRNA4, DDIT4, PSME4, NTF3, LDLRAD4, HOXB2, WNT2B, NKD1, CD9, HAS2, TTLL10, GRM7, PHYHIP, AQP3, TMEM130, NETO2, HOXC10, AP1G2, FGF16, SLC7A7, TSPAN4, AGTR2, RASGRP3, NCKAP1L, GDPD2, RASD1, ADAM15, LRRC2, TMC6, GPR4, CNTNAP5, HMOX1, SAMD14, NPDC1, TP73, CYP19A1, KRT23, DSP, CREB3L1, IL17RB, KLHL1, TMEFF2, TNPO3, LEF1, TMEM132C, SERINC2, CHST15, FAM20A, CDC50B, CD164L2, KCNIP3, VEGFA, TOB1, CHODL, DOCK11, HSD11B2, AMHR2, PDGFB, PKNOX1, FN1, TGFB3, SOX8, INSIG1, TMEM196, ENTREP3, LPIN3, PPP1R13L, KLHL32, MMP15, CRH, TRIM24, GADD45A, XKR8, PCP4, LINGO1, ADCY4, IGSF21, TSEN15, CYP11A1, ITGA3

Column: 12864_2023_9334_MOESM8_ESM.xlsx-14_cyan_network-Unnamed_5
Genes (124): FKBP1B, CDA, FGF16, TGFB3, AP1G2, CNTNAP5, PRELP, KLHL1, ADCY4, XKR8, PSME4, FAM20A, SERINC2, SLC45A2, MLXIPL, TRIM24, GREM2, DOCK11, BRINP3, NKD1, LEF1, SLC43A2, HSD11B2, NTF3, TMEM196, KLHL32, SNAI3, TOB1, GADD45A, CXCR4, NCKAP1L, CHST15, GPR137B, ANXA10, FSHR, CD9, OSGIN1, TP73, IRX5, CD74, EFNA4, ITGA3, NPDC1, SOX8, HAS2, CD164L2, TMEM132C, GRM7, NETO2, DUOX2, EPB41L4B, WNT2B, LDLRAD4, SAMD14, IGSF21, MYLK3, MMP15, NAV2, TMC6, FAM222A, TMEFF2, TLL1, CYP11A1, CYP19A1, AQP3, INAVA, ENTREP3, DDIT4, AGTR2, MISP3, HMOX1, TNPO3, TRPC4, KLHL29, PGR, ELAPOR2, PDGFB, ADAM15, SH3YL1, SLC7A7, RASD1, LIPG, F2RL1, TNS4, CA12, LPIN3, ERG, GDPD2, VEGFA, CDC50B, NCAM2, SLITRK6, RASGRP3, CHODL, TMEM130, KCNIP3, LHX2, TSEN15, CREB3L1, AMHR2, TSPAN4, PKNOX1, DSP, APCDD1, MPP1, PHYHIP, PARVB, FN1, HES4, LINGO1, TTLL10, LRRC2, CYP24A1, TRIM50, CHRNA4, STARD8, TGFB2, PPP1R13L, IL17RB, PCP4, GPR4, CORO2B, KRT23, HOXB2

Column: 12864_2023_9334_MOESM8_ESM.xlsx-20_royalblue_network-Unnamed_4
Genes (31): ACTA1, ASB12, SRL, MYBPC1, SMYD1, KLHL41, CASQ2, TNNT3, MYOG, TNNC2, MYL2, TXLNB, MYOT, GRHL3, CASQ1, TNNI1, MYL1, MYOM1, ACTC1, TNNI2, SYT8, FERMT3, SLC10A3, CKM, TFAP2A, MYL11, MYOZ2, ENO3, MYBPH, TRIM72, TNNT2

Column: 12864_2023_9334_MOESM8_ESM.xlsx-20_royalblue_network-Unnamed_5
Genes (31): MYL2, SLC10A3, TRIM72, KLHL41, ACTA1, MYBPC1, TNNI2, CASQ1, TNNI1, MYOM1, ENO3, CKM, SMYD1, GRHL3, ASB12, MYOG, MYL11, TNNT2, TNNT3, TNNC2, SYT8, CASQ2, MYOT, FERMT3, MYL1, ACTC1, MYBPH, TBX15, MYOZ2, TXLNB, TFAP2A
